Paper: PMC4027195
Source: Rummagene, which extracts columns of genes from supplementary tables. Genes are given as human symbols even where the study used another organism, and not in the table's order.

Column: supp_gku182_nar-03694-met-n-2013-File017.xlsx-TableS2_1_breast_cancer-gene
Caption: SUPPLEMENTARY DATA
Genes (744): ABCB9, ABHD13, ABI2, ABL2, ACTR2, ADAM10, ADAM12, ADCY6, ADCY9, ADD1, ADD3, ADGRA2, ADGRL2, AEBP2, AGO1, AGO4, AHNAK, AKAP11, AMIGO3, AMMECR1, AMOTL2, ANKFY1, ANKMY2, ANO6, AP1S1, AP2A1, APC, APP, ARHGAP12, ARHGAP21, ARHGAP23, ARHGAP24, ARHGAP26, ARHGAP29, ARHGEF12, ARHGEF7, ARID1B, ARL3, ARL4A, ARL4C, ARL6IP6, ARRDC3, ASXL1, ASXL2, ATF7, ATF7IP2, ATG2B, ATG7, ATP10D, ATP13A3, ATP6V1B2, ATXN7, ATXN7L3, B3GAT3, BACH2, BAG5, BAZ1A, BCL9, BFAR, BHLHE41, BICD2, BICRAL, BLCAP, BLOC1S2, BLTP3A, BRCA1, BTBD3, BTBD7, BTF3L4, C14orf119, C2orf68, C2orf69, C6orf89, CALU, CAMK2G, CAPNS1, CAPRIN1, CAPRIN2, CARM1, CASC3, CASP2, CASP3, CBFB, CBX6, CCDC126, CCDC43, CCDC88A, CCDC88C, CCND2, CCSER2, CCZ1B, CD2AP, CDC34, CDC42BPA, CDCA4, CDH2, CDK5R1, CELF2, CELF6, CEP120, CEP57, CFL2, CHD2, CHD6, CHORDC1, CITED2, CLASP1, CLCN6, CLIP1, CMPK1, CNIH1, CNN3, COP1, COPS2, COPS7A, CPEB1, CPSF6, CREB3L2, CREBL2, CREBRF, CRK, CSRNP2, CTDSP2, CTDSPL, CTNND1, CTPS1, CUL2, CUX1, CYB561D1, DCAF15, DCAF5, DCAF7, DCBLD2, DCP1A, DCTN5, DCUN1D4, DCUN1D5, DDX3X, DDX5, DDX54, DDX6, DEDD, DEDD2, DENND1A, DENND4C, DENR, DERL2, DHTKD1, DIS3, DIXDC1, DLC1, DLL1, DMXL1, DOCK1, DOCK9, DOLPP1, DORIP1, DPYSL2, DTX2, DUSP19, DUSP22, DYNC1LI2, DYRK1A, DYRK1B, DYRK2, E2F3, E2F5, EAF1, EDA, EEA1, EEF1A1, EEF1E1, EEF2, EGLN2, EIF3A, EIF4E, EIF4E3, EIF5, ELAVL1, ELF2, ELF4, ELL, ELOVL6, EMP1, ENAH, ENTREP3, EPAS1, EPC2, EPHB2, EPS15, EPS8, ERC1, ERCC4, ERG, ERG28, ERGIC1, ERLIN1, ERO1A, ESRP1, ETF1, ETS2, EXOC8, EZR, FAF2, FAM168B, FAM171A1, FAM177A1, FAM199X, FAM222B, FAM43A, FAM53C, FAM91A1, FBXL19, FBXO11, FBXO28, FBXO33, FBXO45, FBXW11, FBXW7, FECH, FGD6, FLOT1, FMNL3, FNDC3A, FOXN3, FOXO1, FRMD6, FYCO1, G2E3, GAB1, GALNT4, GARRE1, GATAD2A, GATAD2B, GCC2, GDAP2, GET1, GET4, GLE1, GLG1, GLUD1, GNAI3, GNAQ, GNE, GOLT1B, GORASP2, GPATCH2L, GPATCH8, GPC1, GPCPD1, GPHN, GRK2, GRPEL2, GSPT1, H3-3B, HBP1, HDGF, HECA, HECTD1, HIPK1, HNRNPA2B1, IER5L, IGF1, IGF2R, IKBKE, INHBB, INO80, IP6K1, IPO8, IPO9, IPPK, IQSEC1, IRAG1, IRF2BP1, ISOC1, ITGA2, ITM2B, JAG2, JAK1, JARID2, JMJD1C, KATNBL1, KCTD17, KCTD2, KCTD7, KDM3B, KDM5A, KDSR, KHNYN, KIAA1217, KIF13A, KIF21A, KIF3B, KLC2, KLF13, KLHL3, KMT2A, KMT2C, KRAS, L2HGDH, LARP4, LHFPL2, LIPT2, LMLN, LMOD1, LONRF1, LRFN4, LRIG1, LRP6, LRRC20, LRRC55, LSM5, LUZP1, LYPLA2, MAF, MAGI2, MAML3, MANEAL, MAP3K20, MAP3K3, MAP3K4, MAP3K5, MAPRE2, MAST2, MBD4, MBNL1, MBNL2, MBTPS2, MCFD2, MCTS1, MECP2, MED26, MED8, MEF2D, MEIS3, MEX3C, MGA, MGAT4B, MICAL3, MIEF1, MINK1, MKLN1, MLLT10, MLLT6, MMP24, MORC3, MPRIP, MRAS, MRM2, MRPL17, MRPS14, MRPS17, MRS2, MRTFB, MTMR10, MTMR12, MTMR3, MTMR9, MTUS1, MYCBP, MYH10, MYO1D, NAB1, NAV3, NBR1, NCOA1, NDEL1, NDN, NDOR1, NECTIN2, NEK9, NEMP1, NEURL4, NEXMIF, NFE2L1, NFIC, NIN, NIPA1, NIPBL, NISCH, NKIRAS2, NLN, NME6, NME7, NOL4L, NR1D2, NR2C2, NR3C1, NSL1, NUMB, OGT, ORMDL3, OSBPL3, OTUB2, OTUD3, OXR1, PABIR2, PAFAH1B1, PAG1, PAIP1, PAK2, PALM2AKAP2, PAN2, PAXBP1, PCDH19, PCMT1, PCNP, PCNX1, PDAP1, PDE7B, PDGFRA, PDPR, PEX5, PFKFB4, PGM2L1, PHF1, PHF21A, PHF3, PHLPP1, PIK3IP1, PIK3R1, PIKFYVE, PIP4K2B, PIP4K2C, PKD1, PKD2, PKN2, PLA2G15, PLAA, PLD1, PLEKHA8, PLEKHM1, PLXNC1, PNKD, PODXL, POM121, POM121C, POP4, POU2F1, POU6F1, PPCS, PPIC, PPIH, PPM1F, PPP1R10, PPP1R11, PPP1R12A, PPP1R3F, PPP2CB, PPP2R1A, PPP2R5C, PPP3CA, PPTC7, PRKAA1, PRKAB1, PRKAR1A, PRKCA, PRNP, PRPS2, PSKH1, PTAR1, PTCH1, PTGES3, PTP4A2, PTPN11, PTPN14, PTPN4, PUF60, PWWP2B, PYM1, QKI, RAB10, RAB11FIP2, RAB1A, RAB3D, RAB3GAP2, RAB40C, RAB4B, RABGAP1, RAC1, RANBP10, RANBP6, RAP2C, RAPGEF1, RBBP5, RBL2, RBM33, RBMS1, RBSN, RCC2, RECK, RELT, RERE, REV1, REXO1, RGL1, RGS16, RHOBTB1, RICTOR, RIF1, RNF139, RNF145, RNF180, RNF185, RNF38, RNF44, RNF7, RNPEPL1, ROCK2, RPL15, RPRD2, RPS6KA2, RPS6KA3, RPS6KC1, RPUSD3, RTCA, RTKN, RUBCN, RUFY1, RUNX1T1, RUNX2, RUSC2, SACS, SAMD4A, SAP30L, SASS6, SBDS, SBF2, SCNM1, SDC3, SEC14L1, SEC24D, SEC61A2, SECISBP2L, SEH1L, SELENOI, SENP1, SENP5, SERINC1, SESN1, SETD7, SFT2D3, SFXN1, SFXN2, SGCE, SGIP1, SGPL1, SH3BP5, SHC1, SIK2, SIK3, SIRT1, SKI, SKIL, SLC11A2, SLC12A9, SLC16A14, SLC25A24, SLC25A25, SLC25A36, SLC30A6, SLC30A7, SLC35B3, SLC38A2, SLC39A13, SLC45A3, SLC66A1, SLCO3A1, SLMAP, SMAD4, SMC2, SMC5, SMC6, SMIM15, SMUG1, SNAI3, SNTB2, SNX18, SOBP, SOCS5, SOS1, SOS2, SOX13, SP1, SPAG9, SPART, SPATS2, SPEN, SPINDOC, SPRED1, SRP72, SRPK1, SSR1, STAG2, STAM, STARD3NL, STIM2, STN1, STRBP, STX12, STX17, STX1A, STX5, STYX, SUCO, SWSAP1, SYNE2, TAF1, TAF9B, TANC1, TANC2, TARBP2, TBC1D14, TBC1D15, TBL1XR1, TCF3, TCF7L2, TEAD1, TECPR2, TES, TFAP4, TGOLN2, THUMPD1, TJP1, TLN1, TLNRD1, TM9SF4, TMEM115, TMEM127, TMEM184C, TMEM245, TMEM250, TMEM33, TMEM41A, TMTC3, TNKS2, TNRC6A, TNRC6B, TNS1, TOPORS, TOR1AIP2, TP53INP1, TPRG1L, TRABD, TRANK1, TRAPPC1, TRAPPC6B, TRIM37, TRIM56, TRIM66, TSC1, TSC22D1, TSC22D3, TSHZ1, TSPYL2, TTC33, TTC39C, TXNIP, UBAP1, UBE2J1, UBE2K, UBE2Q1, UBE2R2, UBE2Z, UBE3B, UBFD1, UBR1, UGGT1, UNC13B, UNG, UNKL, UPF3A, USF3, USP14, USP19, USP21, USP25, USP33, USP38, USP5, UTP15, UXS1, VAMP3, VAMP8, VAV2, VCL, VEZT, VPS13D, VPS37C, VSIR, WAC, WASF2, WDFY3, WDR37, WDR82, WDTC1, WNT4, XKR8, XPO5, XPR1, XRRA1, YAP1, YARS1, YIPF6, YTHDC1, YWHAH, YWHAZ, ZBTB34, ZBTB38, ZBTB4, ZBTB40, ZBTB44, ZBTB7A, ZBTB9, ZC3H4, ZDHHC17, ZDHHC2, ZDHHC5, ZFAND5, ZFC3H1, ZFP36L1, ZFR, ZFTA, ZFYVE26, ZFYVE9, ZHX3, ZKSCAN8, ZNF200, ZNF292, ZNF367, ZNF395, ZNF48, ZNF518A, ZNF592, ZNF622, ZNF644, ZNF691, ZNF704, ZNF710, ZNF770, ZNRF2, ZRANB1, ZSWIM4, ZYG11B

Column: supp_gku182_nar-03694-met-n-2013-File017.xlsx-TableS2_2_thyroid_cancer-gene
Caption: SUPPLEMENTARY DATA
Genes (1671): AAGAB, AAK1, ABAT, ABCA1, ABCF1, ABHD5, ABL1, ABL2, ABLIM1, ABRACL, ABRAXAS2, ACADSB, ACBD3, ACHE, ACOX1, ACSL1, ACTR1A, ACVR1C, ADAM9, ADAMTS17, ADCY9, ADGRF5, ADIPOR2, ADNP2, ADO, ADPGK, AFAP1, AFAP1L2, AFF4, AFG3L2, AFTPH, AGAP1, AGAP3, AGK, AGO4, AGPAT3, AGPS, AGRN, AHCYL1, AHCYL2, AHNAK, AJUBA, AKAP11, AKAP6, AKIRIN1, AKIRIN2, AKT2, ALAD, ALG10B, ALG2, ALKBH1, AMMECR1, AMMECR1L, AMOTL1, AMOTL2, ANAPC16, ANK3, ANKHD1, ANKIB1, ANKRD12, ANKRD13C, ANKRD17, ANKRD27, ANKRD28, ANKRD44, ANKRD50, ANKRD52, ANKS1A, AP1AR, AP1G1, AP1S3, AP2A1, AP3M1, APBA1, APBB2, APLP2, APPBP2, APPL1, ARB2A, ARF4, ARFIP1, ARHGAP1, ARHGAP24, ARHGAP26, ARHGAP5, ARHGDIA, ARHGEF10, ARHGEF11, ARHGEF3, ARHGEF9, ARID1A, ARID1B, ARID2, ARID4A, ARID4B, ARK2C, ARL5A, ARL5B, ARL8B, ARMC1, ARMCX2, ARNT, ARPP19, ASAH1, ASB1, ASB7, ASH1L, ATF7, ATG2B, ATG4D, ATG9A, ATL3, ATM, ATMIN, ATP11C, ATP1A1, ATP1B1, ATP2A2, ATP2B1, ATP6V1A, ATP8A1, ATP8B1, ATP9A, ATXN1, ATXN1L, ATXN2, ATXN7, ATXN7L1, ATXN7L3, ATXN7L3B, AXIN2, AZI2, AZIN1, B4GALT2, BACE1, BARX2, BBOF1, BBX, BCL11A, BCL11B, BCL2L11, BCL2L2, BCL6, BCL7A, BCLAF1, BCORL1, BCR, BDP1, BECN1, BEND3, BEX3, BFAR, BHLHE41, BICDL1, BICRAL, BIRC6, BKGD, BLOC1S6, BMP8B, BMPR1A, BNIP3L, BORCS7, BPTF, BRD1, BRD3, BRMS1L, BRWD1, BRWD3, BTBD7, BTG2, BTRC, C11orf68, C12orf76, C1GALT1, C1orf198, C2CD5, C2orf42, C2orf68, C2orf69, C4orf46, C6orf120, C6orf89, C9orf72, CA5B, CACUL1, CALM2, CALR, CAMK2D, CAMSAP1, CAMSAP2, CAMTA2, CAND1, CAND2, CANX, CAPN7, CAPRIN2, CARM1, CARNMT1, CASC3, CASP7, CASZ1, CBFA2T2, CBLB, CBLL1, CBX1, CBX4, CBX5, CBX7, CC2D1B, CCDC117, CCDC28A, CCDC50, CCDC82, CCDC85C, CCDC88A, CCN1, CCNE2, CCNK, CCNY, CCNYL1, CCPG1, CCT6A, CD164, CD96, CDC14A, CDC27, CDC40, CDC42EP3, CDC42SE2, CDC73, CDK12, CDK13, CDK16, CDK19, CDK6, CDKN1B, CDON, CDV3, CELF1, CELSR1, CEP164, CEP350, CEP41, CEP43, CEP68, CEP85L, CEP97, CFAP418, CHD7, CHD9, CHIC1, CHMP1B, CHMP2B, CHODL, CHUK, CLASP2, CLCC1, CLCN6, CLDND1, CLIP4, CLOCK, CMIP, CMPK1, CMTM4, CNEP1R1, CNIH1, CNN3, CNOT1, CNOT12, COG3, COIL, COL4A1, COL5A2, COX15, COXFA4, CPD, CPEB3, CPEB4, CPNE3, CPNE8, CPPED1, CPT1A, CRAMP1, CRBN, CREB1, CREB3L2, CREBRF, CREBZF, CREG1, CRKL, CRTC1, CRTC3, CSDE1, CSNK1G1, CSPP1, CSRNP1, CSRNP2, CTCF, CTDSP2, CTDSPL2, CTNND1, CTTNBP2NL, CUL3, CUL4A, CUL5, CUX1, CXADR, CXCL12, CYCS, CYLD, CYRIB, DAAM1, DAG1, DAPK1, DAZAP2, DCAF10, DCAF11, DCAF12, DCAF12L1, DCAF16, DCAF5, DCBLD2, DCP1A, DCTN2, DCUN1D1, DCUN1D4, DDAH1, DDX17, DDX19B, DDX3X, DDX46, DDX54, DDX6, DEK, DELE1, DENND11, DENND1B, DENND2B, DESI2, DGKE, DHTKD1, DHX57, DICER1, DIO2, DIP2C, DIPK2A, DIXDC1, DLC1, DLG5, DMD, DMTN, DMXL1, DNAAF10, DNAJB11, DNAJB12, DNAJB14, DNAJC13, DNAJC14, DNAJC16, DNAJC2, DNAJC24, DNAJC3, DNAJC5, DNAL1, DNMT1, DOCK1, DOCK3, DOCK6, DOK4, DOLPP1, DOT1L, DPH3, DPH5, DPP8, DPP9, DPY19L3, DSEL, DUSP19, DVL3, DYNC1LI2, DYRK1A, DYRK1B, E2F3, E2F6, EBF3, ECE1, ECPAS, EDC3, EDEM3, EEA1, EEF1A1, EEF1AKMT2, EEIG1, EFCAB14, EFNB2, EFR3A, EGLN1, EIF2S1, EIF3J, EIF4E, EIF4E3, EIF5, EIF5A2, ELF2, ELK4, ELL2, ELMO2, ELOF1, EMC4, EMD, EML1, EML4, EML5, EML6, EMP2, EMSY, ENAH, ENPP4, ENTPD7, EOGT, EP300, EPAS1, EPB41L1, EPB41L4B, EPC2, EPN2, EPS15, ERBB4, ERC1, ERGIC2, ERLIN1, ERLIN2, ERO1A, ESRP1, ETF1, ETFRF1, ETNK1, ETV1, EXOC5, EXTL2, EYA3, EZH1, EZR, FAF2, FAM117A, FAM13A, FAM13B, FAM168B, FAM171A1, FAM199X, FAM219A, FAM222B, FAM234A, FAM53B, FAM53C, FAM76A, FAM76B, FAM8A1, FAR1, FARP1, FAT4, FBXL17, FBXL18, FBXL19, FBXL20, FBXO11, FBXO30, FBXO32, FBXO33, FBXO34, FBXO45, FBXW2, FBXW7, FCHO2, FCHSD2, FEZ2, FGF7, FKBP1A, FLOT2, FLRT3, FMR1, FNBP1, FNDC3A, FNIP2, FNTA, FOS, FOXK2, FOXN3, FOXO1, FOXO3, FOXP2, FOXP4, FOXRED2, FPGT, FRMD4A, FRMD4B, FRS2, FRY, FRYL, FUT4, FYCO1, FZD3, FZD4, FZD6, G2E3, G3BP2, GAB1, GABARAPL1, GALK2, GALNT10, GALNT18, GAN, GAPVD1, GCC2, GCLM, GDE1, GFPT1, GGA2, GGA3, GIGYF2, GIT1, GIT2, GJA1, GK5, GLCE, GLUD1, GNA13, GNB5, GNE, GNG12, GNPDA2, GNPTAB, GOLGA1, GOLGA7, GOLM2, GOLPH3L, GORASP1, GORASP2, GOSR2, GPAM, GPATCH2L, GPBP1, GPCPD1, GPD1L, GPN1, GPR135, GPR63, GPR85, GPRASP2, GRHL2, GRIN3A, GRM1, GRSF1, GSK3B, GSPT1, GSPT2, GTF2E1, GTF2H1, GTPBP1, GTPBP10, GXYLT1, GZF1, HAPSTR1, HAUS3, HDLBP, HECA, HECTD1, HECTD4, HELZ, HERC2, HERC4, HIC2, HIGD1A, HIPK1, HIPK3, HIVEP2, HIVEP3, HK1, HMBOX1, HNRNPA2B1, HNRNPA3, HNRNPC, HNRNPF, HNRNPU, HNRNPUL2, HOMER1, HS6ST1, HSBP1, HSPA13, HSPA5, HSPA8, HSPG2, HYCC2, ICE2, IDH1, IDH2, IFFO2, IFT56, IGF1, IGF2BP2, IGF2R, IGFBP5, IKBKB, IKZF4, IMPACT, ING5, INIP, INO80, IP6K1, IPMK, IPO8, IPO9, IQSEC2, IREB2, IRF2BP2, IRF6, IRS2, ISG20L2, ITGA3, ITGA5, ITGAV, ITGB8, ITPK1, ITPRIPL2, ITSN1, ITSN2, IVNS1ABP, JAK2, JAKMIP1, JAKMIP3, JMJD1C, JPH1, KANSL1, KATNIP, KBTBD2, KBTBD6, KCNA6, KCNN3, KCTD1, KCTD10, KCTD2, KCTD3, KCTD7, KCTD8, KDM4B, KDM5A, KDSR, KHDRBS3, KIAA1217, KIAA1671, KIF16B, KIF3A, KIF3B, KITLG, KLF13, KLF3, KLF6, KLHDC10, KLHL15, KLHL24, KLHL28, KLHL8, KLHL9, KMT2A, KMT2C, KMT5A, KMT5B, KPNA1, KPNA2, KPNA3, KPNA6, KRABD4, KRAS, KREMEN1, KRR1, KSR1, KSR2, KTN1, L2HGDH, LAMA4, LAMC1, LARP4B, LATS2, LBR, LCLAT1, LCOR, LEMD3, LEPROTL1, LIMCH1, LIMS1, LMAN1, LMAN2L, LMBRD2, LMLN, LMNB2, LMO3, LMTK2, LNPK, LPCAT2, LPGAT1, LPIN1, LPP, LRFN1, LRP6, LRRC20, LRRC40, LRRC58, LRRC8B, LRRC8D, LRRFIP1, LRRTM2, LSM14B, LURAP1, LYRM2, LYSMD3, MACROH2A1, MAFG, MAGI1, MAGT1, MAML3, MAP1A, MAP2K1, MAP2K4, MAP3K2, MAP3K9, MAP4K5, MAP7, MAPK1, MAPK1IP1L, MAPRE1, MARK3, MAT2A, MATR3, MBD2, MBLAC2, MBNL2, MBNL3, MBTPS2, MCFD2, MCL1, MDC1, MDFIC, MECP2, MED1, MED13, MED17, MED26, MED8, MEF2A, MEF2D, MEGF9, MEIS1, METTL8, MEX3C, MFAP3, MFSD6, MFSD8, MGA, MGRN1, MIA3, MICAL3, MID1, MIER1, MIER3, MIGA1, MINK1, MKLN1, MLEC, MLLT1, MLLT3, MLXIP, MMGT1, MNT, MOB1B, MOB4, MON1B, MON2, MORF4L2, MOSMO, MOSPD1, MOSPD2, MPP1, MPRIP, MRE11, MRGBP, MRPL49, MRPS14, MRTFB, MSL1, MSL2, MSRB3, MTA2, MTDH, MTF1, MTFR1, MTMR1, MTMR10, MTMR3, MTMR6, MTMR9, MTR, MTSS2, MTURN, MTX3, MXD1, MXRA5, MYADM, MYCBP2, MYEF2, MYH10, MYLK4, MYNN, MYO10, MYO1B, MYO1E, N4BP1, NAA15, NAA25, NAA40, NAA50, NACC1, NANOS1, NAP1L5, NAPEPLD, NAV3, NCBP1, NCKIPSD, NCOA1, NCOA4, NCOR1, NCS1, NCSTN, NDFIP1, NDFIP2, NDOR1, NDRG1, NDRG2, NEBL, NECAP1, NECTIN2, NEK3, NEK7, NEK9, NEO1, NEURL1B, NEXMIF, NF1, NF2, NFASC, NFAT5, NFATC3, NFE2L1, NFIA, NFRKB, NFX1, NFYA, NFYB, NHLRC2, NHLRC3, NHSL3, NIBAN1, NIPA2, NIPBL, NKIRAS2, NLN, NMT2, NOL8, NPAT, NPLOC4, NR2C1, NR3C1, NR6A1, NRBF2, NRN1, NSD1, NSMAF, NSUN4, NUCKS1, NUDCD1, NUDCD3, NUDT21, NUDT3, NUFIP2, NUMA1, NUMB, NUP160, NUP50, NUP58, NUS1, NXPE3, NXT2, NYNRIN, OCRL, OGDH, OLA1, ONECUT2, OPA1, OSBP, OSBPL11, OSBPL6, OSCP1, OTUD3, OTUD4, OXSR1, P4HA1, PABIR1, PAFAH1B1, PAFAH1B2, PAIP1, PAIP2, PAK2, PALM2AKAP2, PALS1, PAN2, PANK3, PAPOLA, PAPOLG, PAPPA, PAQR8, PARM1, PARP8, PAX6, PBRM1, PBX1, PBX3, PCBP2, PCDH9, PCGF3, PCGF5, PCM1, PCMTD1, PCNX1, PCYOX1, PDE12, PDE4B, PDE4D, PDE7A, PDPK1, PDPR, PDS5B, PDZD4, PEG3, PEX13, PFDN6, PFKFB4, PFN2, PGF, PGGT1B, PGM2, PHACTR2, PHACTR4, PHC3, PHF2, PHF20, PHF20L1, PI4K2B, PI4KB, PIAS1, PIK3C2A, PIK3IP1, PIKFYVE, PIP4K2C, PIP5K1C, PISD, PITPNM2, PJA2, PKDCC, PKIA, PKN2, PKNOX1, PLAGL1, PLCL2, PLCXD3, PLEKHA1, PLEKHA2, PLEKHA3, PLEKHF2, PLEKHG1, PLEKHH2, PLEKHJ1, PLEKHM1, PLEKHM3, PLEKHO2, PLRG1, PLXNA2, PMM1, PMM2, PNN, PNPLA6, PNRC2, POFUT1, POFUT3, POGK, POLR3F, PPARA, PPFIA4, PPIL1, PPIL4, PPIP5K2, PPM1A, PPM1B, PPP1CB, PPP1R10, PPP1R12A, PPP1R12B, PPP1R13B, PPP1R15B, PPP1R16B, PPP1R9A, PPP2CB, PPP2R1A, PPP2R5C, PPP2R5E, PPP3CA, PPP4R3A, PPP4R3B, PPP6C, PRELP, PREPL, PRICKLE1, PRICKLE2, PRKAA1, PRKAA2, PRKAB2, PRKAG2, PRKCE, PRKD1, PRKD3, PRKN, PRPF38A, PRPF38B, PRPF40A, PRRC1, PRUNE1, PSD3, PSEN1, PSKH1, PSME3, PSME4, PTAR1, PTEN, PTGFRN, PTGR3, PTP4A2, PTP4A3, PTPN1, PTPN11, PTPN4, PTPN9, PTPRJ, PTPRK, PTPRM, PTPRN2, PUF60, PUM1, PUM2, PURA, PUS7, PXMP4, PXN, QKI, QSER1, RAB10, RAB11FIP1, RAB11FIP2, RAB11FIP4, RAB11FIP5, RAB1A, RAB23, RAB2A, RAB35, RAB36, RAB3GAP2, RAB3IL1, RAB6B, RAB8B, RABGAP1, RABL3, RAD17, RAD18, RAD21, RAI14, RALGAPA1, RALGAPA2, RALGPS1, RANBP10, RANBP2, RANBP3, RANBP6, RANBP9, RAP2B, RAP2C, RAPGEF2, RAPGEF5, RAPH1, RARB, RASAL1, RASSF8, RAVER2, RB1CC1, RBAK, RBBP6, RBL1, RBM12, RBM15B, RBM17, RBM24, RBM25, RBM26, RBM27, RBM47, RBM8A, RBMS3, RCBTB1, RCBTB2, RCHY1, RDX, RECK, REEP1, RERE, RETREG2, REV1, REV3L, REXO1, RFFL, RFX7, RGMA, RHBDL2, RHOB, RHOBTB2, RHPN2, RIBC1, RIC8B, RICTOR, RIF1, RIMKLB, RIMS3, RIMS4, RLF, RLIG1, RLIM, RNF10, RNF111, RNF125, RNF13, RNF138, RNF139, RNF141, RNF170, RNF180, RNF19A, RNF217, RNPEPL1, RO60, ROCK2, RORA, RORC, RPL15, RPP14, RPRD1B, RPS6KA3, RPS6KB1, RPS6KC1, RPS6KL1, RRAS2, RREB1, RRP15, RS1, RSBN1, RSBN1L, RTCA, RTF1, RTL6, RUNX1, RXRA, S1PR1, S1PR2, SACM1L, SALL2, SAMD12, SAP30L, SAR1A, SAR1B, SASH1, SBF1, SBK1, SBNO1, SCAP, SCML2, SCN4B, SCNN1G, SCYL3, SDAD1, SDC2, SDHC, SEC23IP, SEC24A, SEC62, SEC63, SECISBP2, SEH1L, SEL1L, SELENOT, SEMA6A, SEMA6D, SEPHS1, SEPSECS, SERBP1, SERP1, SERTAD4, SETD1B, SETD3, SETX, SF1, SFMBT1, SFMBT2, SGK1, SGK3, SGSM2, SH2B3, SH3BP4, SH3KBP1, SHANK2, SHOC2, SIK2, SIK3, SIKE1, SIMC1, SINHCAF, SIPA1L3, SIRAL2, SIRT1, SIX4, SKI, SLC10A7, SLC12A2, SLC12A6, SLC18B1, SLC20A2, SLC22A3, SLC23A2, SLC24A1, SLC25A32, SLC25A36, SLC25A44, SLC2A8, SLC30A4, SLC33A1, SLC35A4, SLC35A5, SLC35B2, SLC35F5, SLC38A12, SLC38A2, SLC39A10, SLC39A9, SLC46A1, SLC7A1, SLC7A6, SLC9A8, SLC9A9, SLITRK3, SLTM, SMAD2, SMAD4, SMAD5, SMARCA4, SMARCA5, SMARCAD1, SMARCD2, SMCHD1, SMCO4, SMCR8, SMIM12, SMURF1, SMURF2, SMYD4, SMYD5, SNAPIN, SNIP1, SNRK, SNTB2, SNX1, SNX27, SNX29, SNX4, SNX9, SOCS4, SOCS5, SOCS6, SOCS7, SORL1, SOS1, SOS2, SP2, SP3, SPAG9, SPATA2, SPCS2, SPCS3, SPEN, SPIRE1, SPOPL, SPRED1, SPRYD3, SPSB1, SPTY2D1, SQSTM1, SRC, SRP72, SSH2, SSR1, ST7L, STAG1, STAG2, STAM, STAM2, STARD13, STARD7, STAT6, STAU1, STIM2, STK40, STMP1, STOX2, STRN, STRN3, STT3A, STX17, STX2, STX6, STXBP3, SUCO, SUPT16H, SURF4, SUSD6, SYDE2, SYN2, SYNCRIP, SYNE2, SYNJ1, SYP, SYPL1, SYT11, SYVN1, TAB3, TACC1, TACC2, TAF4B, TAF5, TAL1, TANC1, TANC2, TAOK1, TAPT1, TARDBP, TASOR, TASP1, TATDN2, TBC1D1, TBC1D12, TBC1D13, TBC1D14, TBC1D15, TBC1D22B, TBC1D24, TBCEL, TBCK, TBL1X, TBL1XR1, TBPL1, TCF12, TCF3, TCF4, TCF7L2, TCTA, TENM4, TENT4B, TET3, TEX261, TFAP4, TFDP1, TFDP2, TFRC, TGFBR2, TGFBRAP1, TGIF1, TGOLN2, THAP12, THOC2, THRB, THUMPD1, TIGAR, TIMM10B, TIMP3, TLK1, TLN2, TM7SF3, TM9SF3, TM9SF4, TMCC1, TMED10, TMED5, TMEM109, TMEM123, TMEM127, TMEM132B, TMEM135, TMEM150C, TMEM164, TMEM167B, TMEM168, TMEM170B, TMEM184B, TMEM185B, TMEM245, TMEM263, TMEM33, TMEM41B, TMEM50B, TMEM64, TMEM65, TMEM87A, TMEM87B, TMF1, TMOD3, TMX1, TMX3, TNFAIP1, TNFAIP8, TNKS2, TNPO1, TNRC6B, TNRC6C, TNS1, TOB2, TOGARAM1, TOM1L1, TOPORS, TOX, TP53INP1, TP53INP2, TPD52, TPM4, TPP1, TRA2B, TRAF3, TRAF6, TRAK2, TRAM2, TRAPPC10, TRDMT1, TRERF1, TRIB1, TRIM2, TRIM35, TRIM37, TRIM39, TRIM41, TRIM56, TRIM66, TRIM8, TRIP10, TRMT10A, TRMT13, TRPM7, TRPS1, TSC1, TSC22D2, TSC22D3, TSGA10, TSHZ1, TSHZ2, TSLIG3A, TSPAN3, TSPAN9, TTC28, TTC31, TUT4, TWF1, TXLNA, TXNDC15, U2AF2, UBE2A, UBE2G1, UBE2G2, UBE2J1, UBE2K, UBE2N, UBE2O, UBE2Q1, UBE4B, UBFD1, UBIAD1, UBN2, UBR1, UBR2, UBR3, UBR5, UBR7, UBXN1, UCHL5, UFM1, UHMK1, ULK3, UNC119B, UNG, UPF3B, USF1, USF3, USP1, USP12, USP15, USP19, USP20, USP24, USP3, USP30, USP31, USP33, USP34, USP38, USP4, USP42, USP47, USP48, USP6NL, USP8, USP9X, USPL1, UXS1, VAMP4, VAPB, VCF1, VEGFA, VEZF1, VEZT, VGLL4, VHL, VKORC1L1, VPS26C, VPS36, VPS37A, VPS37B, VPS4B, VTA1, VTI1A, WAC, WASF2, WBP11, WBP1L, WBP4, WDCP, WDFY3, WDR35, WDR37, WDR47, WDR48, WDR5, WDR82, WDTC1, WSB1, WTAP, XBP1, XPO4, XPO7, XRN1, XYLT2, YES1, YIPF6, YLPM1, YME1L1, YPEL2, YPEL3, YTHDC1, YTHDC2, YTHDF3, YWHAQ, ZBTB21, ZBTB4, ZBTB40, ZBTB44, ZBTB46, ZBTB6, ZBTB7A, ZBTB7B, ZC3H11A, ZC3H12C, ZC3H13, ZC3H6, ZC3H7B, ZCCHC2, ZDHHC15, ZDHHC23, ZDHHC5, ZDHHC8, ZDHHC9, ZEB1, ZEB2, ZER1, ZFAND5, ZFHX3, ZFHX4, ZFP30, ZFP36, ZFP36L2, ZFP62, ZFP82, ZFPM2, ZFYVE1, ZFYVE16, ZHX1, ZHX2, ZHX3, ZKSCAN1, ZKSCAN3, ZKSCAN8, ZMIZ1, ZMPSTE24, ZMYM2, ZMYM4, ZMYND11, ZNF148, ZNF181, ZNF189, ZNF202, ZNF207, ZNF217, ZNF236, ZNF24, ZNF25, ZNF280B, ZNF281, ZNF282, ZNF286A, ZNF292, ZNF304, ZNF329, ZNF33B, ZNF362, ZNF367, ZNF395, ZNF473, ZNF507, ZNF512B, ZNF516, ZNF518B, ZNF527, ZNF594, ZNF614, ZNF618, ZNF622, ZNF641, ZNF644, ZNF652, ZNF654, ZNF655, ZNF704, ZNF740, ZNF746, ZNF777, ZNF780B, ZNF793, ZNF800, ZNF81, ZNHIT6, ZNRF1, ZSCAN25, ZSCAN29, ZSWIM6, ZZZ3
